Paper: PMC11509402
Source: Rummagene, which extracts columns of genes from supplementary tables. Genes are given as human symbols even where the study used another organism, and not in the table's order.

Column: metabolites-14-00522.nxml-Table_1-Enzyme; metabolites-14-00522.nxml-Table_2-Enzyme
Genes (7): CYP1A2 CYP2C19 CYP2B6 CYP2C8 CYP3A4 CYP2C9 CYP2D6
